Paper: PMC8373076
Gene lists read by software from the paper's tables and supplementary files (Rummagene). Names were converted to human gene symbols, whatever the organism studied; row order is not kept.

Column: gkab633.nxml--Nearest_gene
Caption: regulators associated with DEGs in ΔSE2 and ΔSE12313-b are shown in Tables 4 and **5**  Top 20 upstream regulators upon deletion of SE12313-bHGFVEGFFOXM1E2F1TP53E2F3E2F2KDM5BRBL1AREGTP73F2RB1E2FSMARCB1CDKN1ATGFB1SP600125TNFDDIT3
Genes (12): ABCA4 ABCB11 DUSP1 FLT1 MAT2B NRCAM NUDT7 PREX2 PTPRE SHE SOX17 STAT1

Column: gkab633.nxml--Regulator
Genes (18): AREG CDKN1A DDIT3 E2F1 E2F2 E2F3 F2 FOXM1 HGF KDM5B RB1 RBL1 SMARCB1 TGFB1 TNF TP53 TP73 VEGFA
